Paper: PMC6440111
Source: Rummagene, which extracts columns of genes from supplementary tables. Genes are given as human symbols even where the study used another organism, and not in the table's order.

Column: 12967_2019_1851_MOESM5_ESM.xlsx-Sheet1-Additional_file_5_Differentially_expressed_genes_between_AML_patients_with_low_and_high_PCDH17_expression
Caption: with those of high expression. This comparison yielded 739 differentially expressed genes (FDR < 0.0**5**)  Additional file 5. Differentially expressed genes between AML patients with low and high PCDH17 expression
Genes (698): IGF2, DLX1, ANTXR1, NDST4, GPR158, CD177, CYSLTR2, GJB6, TLL1, PNLDC1, CELA2B, GPX8, DRC11, SEMA3D, BCHE, SAMD5, TRAM1L1, NPHS2, CREG2, STAB2, WNK3, LURAP1L, HOXD8, TACSTD2, CELA2A, TMEM100, CDK5R2, CIMAP1C, BPIFB1, ADIPOQ, ADGRL4, FBXL7, ARHGEF15, C1S, EGFLAM, PEG10, SP9, ATP1B4, SERPINA3, ZFPM2, UCHL1, CLEC2L, TBX15, GEM, RSPO1, SLCO2B1, ARSJ, OR5P2, ABCC9, GABRA1, RAMP3, EFS, SERPINA5, INHBB, PDE1A, NKAIN1, MMRN2, MYT1L, COL20A1, STOML3, FBXW10B, STMN2, KCND2, MROH9, HTR1D, IGFBP5, SHISA9, AKAP12, STATH, CDH18, CCDC60, CCL8, RPL3L, GPR4, FMO3, OLAH, KRT5, TWIST1, LTF, RBMY1J, HID1, CD300LG, ADGRF5, COL4A1, THY1, FAM13C, CXCL12, IGFBP4, PTCHD4, EMCN, SLC6A19, FOXL1, ADAMTS12, REN, VWA2, LTBP2, MYO16, CCBE1, CYP2C18, DNASE1L3, HBA1, TKTL1, IGFBP3, ANGPTL2, PCDH20, SERTAD4, GJA1, DPT, CRTAC1, WDR86, GRK1, PCSK2, CFTR, FGF13, PGA3, NOS1, SEL1L2, PGA4, SNCAIP, TRPC6, OSMR, DCAF4L2, KRT4, CPEB1, PNMA5, ZNF676, NOL4, MXRA5, TSPEAR, NKX2-5, SLC7A3, FABP4, TDRD12, CALHM5, CTNNA2, NPY1R, GSX1, EPYC, NMU, CEACAM8, SHANK2, FBLIM1, NFATC4, PPFIA2, TLCD4, UNC5C, RHCE, FSTL1, HOXC12, EDN3, HOXC11, NYAP2, DLX6, TMEM108, TNR, ST6GAL2, KDR, KCNT2, NRG3, AADAC, CASR, FCN2, KLHDC7A, ADAMTSL1, MAS1L, FERMT2, MGARP, RD3, OVCH2, SCG2, CYP4X1, TMEM132C, SEMA6D, GIPC2, GSTM3, SOX1, DKK1, ITGA8, VCAM1, BCAR1, FOXD1, TPPP3, CRHR2, CTAG1B, APOB, TMEM47, FREM1, GLI2, GPRC5A, SOX9, BHLHE22, FOXL2NB, BPIFB4, LIFR, TGM7, LRRC15, RAG2, ACE2, PALM2AKAP2, WNT5A, NETO1, COL6A3, IL34, NLGN4X, CTAG2, SOX6, MMP13, B3GALT5, TFF2, ZSCAN4, MFAP5, POF1B, CCM2L, PCK1, HOXC9, ASTN1, RGS5, PADI3, PIWIL1, RGS4, PDCL2, GARIN4, HTR2C, TMEM26, PCGF2, MAOB, CAMK2N1, TENM4, CD5L, OR4F5, SMOC2, RASAL1, CT45A6, ST6GALNAC5, TUSC3, MEIS3, LCE5A, THSD4, NTRK3, LIPG, BEST3, SLIT3, ATP1B2, CDO1, ONECUT1, PAQR9, SEC14L4, POU3F3, SIX1, DBX2, HMSD, GASK1A, DLX5, FAM47E, FMO2, OR52E8, ACHE, ITIH5, TMEM233, RNF133, SLC30A10, ENPEP, BARX2, DENND2A, SPIC, SIM1, CCL2, PRSS3, DIPK2B, ZNF560, RERG, VGLL3, CASQ2, GAD1, RNF17, LRATD1, GLRB, WSCD2, HYAL4, CACNA1H, COL8A1, SYT7, GYPB, SIX4, EYA2, TCF23, RND3, MYH14, TFF3, SHROOM3, BIRC7, PTPN5, POU1F1, ACSS3, FJX1, C1QTNF1, TNK1, KCNE4, ADAM33, PCDHB6, DDR2, GYPE, GRHL3, S100P, ANK2, MGP, FOXF1, ELAVL4, PHF21B, ACTG2, CBY2, RNF148, LBP, TTLL8, RXFP3, CALD1, APOD, IL33, THEM5, PDGFRA, INSRR, SLC22A3, CR1L, PLPP4, COL3A1, DGKI, DPEP3, PRDM14, SPMIP5, FGF10, UGT1A9, BGN, ITGBL1, CACNA2D1, GRM4, PKLR, RHOXF2B, ASXL3, GALNT17, ESRP1, ARSF, GJB2, AGR2, RIMBP2, PAPPA, GAB4, KCNH6, CNTN1, ALPL, GPIHBP1, SYNPO2, CCDC110, CAMP, APLNR, HS3ST2, GPR25, COL15A1, NALCN, EPB41L4B, HOXC10, TNFAIP6, KCNA7, EMILIN3, EMX2, AFF2, CDH11, DNAJC5B, UGT1A10, SLCO1C1, LAMA2, PKDCC, SLC19A3, PCDH17, BMP5, SIX2, EPHA7, COL1A2, NPY2R, SLC13A5, CIDEA, HOXA11, CCDC80, FRAS1, TNC, NOX3, IGSF21, ATRNL1, LAMA4, CGA, PSG1, FCGBP, PRKAA2, HOXC8, GABRG1, TRDN, STEAP2, HOXD3, OR5AU1, DCHS2, UGT1A8, ZIC1, PGR, RBMY1A1, STC1, SOX11, CTNND2, BCL2L10, TBXT, CSMD2, IGFL2, PLOD2, TRARG1, SYCE1, PRRX2, NR2F1, CSRNP3, PLCXD3, ITGB6, EFNA5, SDC1, MC4R, MNX1, CYYR1, GABRA2, FAM163A, COL12A1, COL16A1, GRIK2, CHL1, HES4, PRELP, FOXI2, NOVA2, APOA4, SLIT2, PKP1, LYPD1, PCDH18, CRIP2, ST8SIA2, NR0B1, POSTN, ARGFX, FLRT2, DMBX1, APOE, FOXC2, CNN1, NCR2, SYNDIG1, KCNJ8, NPAS3, IFI27, NR2F2, PAGE5, IL13RA2, ID4, ZIC2, ALPG, SMOC1, COL21A1, BTNL9, HMGCLL1, NRXN1, HSPB8, CYP26B1, SNAI2, NPR1, COL5A3, EN1, PARVA, GNG12, CHRD, SEC14L3, PRKG1, ABCG2, CPZ, COLGALT2, IRX6, SCN9A, NTN4, SCGN, RAI14, HOXD9, CNTFR, MMP7, BBOX1, HBZ, PDZRN4, TJP1, PLD5, TAC3, ESM1, SH2D4B, TENM2, FBXO17, CCL1, VSTM4, TPO, EPHA3, SCGB3A2, COL1A1, FAM133A, CYP2C19, OTX1, RTL1, CYP2C9, GABRB3, CDH6, CDH10, ANO2, C1QTNF8, CLDN22, DNAJC5G, OLFM4, CAPN13, NES, SLC34A1, MMP8, PPP1R3C, LINGO1, PDE10A, AHSP, RAMP2, EBF3, OR51E1, RHBG, WDR72, TM4SF18, ZNF423, C19orf33, PCDHA13, RNASE12, GRIN2B, LHCGR, PRRX1, CIBAR2, CPN2, ADH1B, SORBS2, FMOD, PRSS1, ADAMTS9, TDO2, C7, C6, MT1H, LDB2, SGCZ, HBE1, NAV3, LRRC4C, CLSTN2, PTH2, PROX1, PRKG2, CLIC6, SLC30A8, MARK1, SOD3, HTRA1, ZFHX4, TF, PTPRZ1, AMPD1, FNDC1, PWWP3B, JSRP1, FRZB, EFEMP1, CCL18, CCL15, HOXC5, NTRK2, CX3CL1, CNTNAP5, CDH1, CRH, ZNF385D, CHST8, EN2, ACSBG1, SPARCL1, OR5P3, PTGFR, TMEM35A, C14orf39, C1orf87, SLC6A1, PGAP4, DCLK1, NCKAP5, GNG4, ARSI, COL4A2, AGXT, MRO, GPRC6A, STON1-GTF2A1L, ARHGAP28, SPON1, SYT4, EVA1A, MLXIPL, GABRE, PDX1, PVALB, EYA1, HBB, SCNN1B, HPSE2, IBSP, NKAIN4, GYPA, BCAN, ALDH1A3, GHR, PRG3, PCDHA11, FCN3, DDX25, MMP27, ABCC8, CADPS2, NAT16, PAX2, TBX4, CLCA2, UBD, RSPO3, DEFA1B, SLC5A12, ISLR, RGL3, KRT13, MSX1, HAS1, PLPP2, ADRA1D, MME, SLC17A3, SHOX2, EBF1, CP, PDLIM3, CPS1, A2M, PHLDB2, PTN, PCSK1N, CCL19, ROR1, PI15, BCL2L14, CA12, TCIM, LRFN5, CCL14, EGFR, EPS8L3, HOXD4, IGSF5, SOX17, HTRA4, KRT79, TBL1Y, HOXC6, NFIB, OPCML, CPXM2, PLEKHS1, SPATA22, SPOCK3, HIF3A, COL11A1, CIMIP2C, CD207, DCN, NXPE4, CLEC4M, SVEP1, EDNRA, YAP1, RHOJ, GFRA1, CFAP47, MRAP2, MAGEC1, IGF1, MATN3, KLHL1, MEOX2, FLT1, THSD7B, PODN, DNAH8, EPX, DUSP26

Column: 12967_2019_1851_MOESM3_ESM.xlsx-Sheet1-Unnamed_8
Caption: To identify candidate tumor suppressor genes in LSCs, the dataset GSE6**3**  Additional file 3. List of 863 hypermethylated CpGs in LSCs versus normal HSCs
Genes (503): SMPD3, ARL4C, PRLHR, SYNDIG1L, SUSD5, ZMIZ1, NETO1, DAB2, SOD3, FOXD2, CRHBP, HOXA4, PCDHB16, HORMAD2, GPR78, ZNF75A, TBL1XR1, GPR62, GSTA4, ARHGAP32, COL26A1, SPIN2A, ADGRL4, PRR23A, GLUD2, YBX2, GALNT17, GNB5, P4HA3, WRAP73, GAS2L3, TMEM45B, PAQR5, SGIP1, PMAIP1, TEK, PFN3, NRK, PAX9, NUMA1, ESAM, FRRS1, KASH5, SCNN1B, TMEM196, PCDHB15, FAM228A, MYO16, ELK3, OR1F1, GRHL2, CYP4X1, CELSR3, CHP2, KLHDC8B, TBC1D12, MPHOSPH9, AVPR1B, REP15, PER3, LCK, FOXR1, GLIPR2, COL1A2, SYCP2, RINL, SALL4, CABCOCO1, OR51Q1, TMEM26, ZBTB8A, VSTM2A, ENTPD3, LRATD1, LOXL1, RAB11FIP4, PRKCH, NR2C2, EGR2, SYT2, GCNT2, ABHD10, SLC6A5, AJM1, CDH3, DISP2, DOC2A, KCNS3, KRT81, DNALI1, SIAH3, SCGN, DPP6, CDIP1, HRK, KLHL31, SPACA1, CCDC152, SLC30A10, SNTB1, ZNF787, ZNF528, SOX1, TACC1, ANO1, CASR, FIGLA, PCDHB1, GRAMD2A, SLITRK3, LYPD3, PKDREJ, ADAMTS8, C1orf21, LARGE2, FBXL8, TRNT1, KCNG2, ELMO1, PLEKHA1, PRSS16, IFI44L, ZNF208, CHL1, CYYR1, LRRC4C, CEP15, MSS51, BNC1, NPAS2, TTC12, ZNF132, ADCY7, EZH1, HTR1B, GALNT5, PKNOX2, CALCRL, POU3F4, MACF1, PRSS50, YPEL1, NEK5, CNTN4, TTR, POTEH, OTOP1, RARA, NFIL3, AGR3, PRXL2A, CBLN4, WNT10B, IL27RA, ZIC1, RADIL, NALCN, KANK2, HOXA10, CABP4, KCNE5, PCDHB4, ZNF578, ACTR3C, CCER1, NYNRIN, WDR88, KLHL40, IZUMO2, RBM24, GIMAP7, GPR180, SOX14, PCDHB3, SCUBE1, FAM216B, ADAM30, PPP1R3F, GINS2, TNS1, KCNAB1, EXOSC2, PLEKHA6, SPON1, LPAR4, SLCO6A1, TSPYL4, ALOX12, PDZK1IP1, CSPG4, FLI1, SPMIP4, TCAP, CARTPT, ERN2, USP35, OTOP3, IRS4, FAR2, GET3, ADRA2A, OXT, MAGEB3, BCL9, SLC12A5, HS3ST2, SLITRK1, UGT8, IKZF1, AK1, ASCL2, DBX2, SLC12A8, PPFIA3, RENBP, DCAF12L1, PCDH17, FAM169A, TNN, CD40LG, NYAP1, ANKRD33B, TNR, ACSM1, SLITRK4, TAL1, GSTT1, ACVRL1, NPTX2, ZNF875, SLC25A2, FGF12, NOD1, GDF2, BARHL2, ACKR5, DDX43, RBFOX3, CCDC136, ZNF232, C10orf88, UNKL, NKAIN3, GPR25, PHAX, PON1, SERPINB6, CGNL1, FMNL1, ZNF233, BLVRA, TMPRSS12, PRR23B, AVP, TVP23A, LHFPL2, PCDHB7, MCUB, SLC7A14, LONRF1, RPS6KA6, ZNF582, TEKTL1, SPTBN1, DPPA5, SLC10A4, TAB2, TRIM59, CYP26C1, C1orf87, TCEAL6, DES, FERMT1, ZNF518B, KCNB2, COLEC12, MAP3K9, TCAF1, CREB5, VENTX, ICMT, NKX2-6, MESP2, GABBR2, SNTG1, FAM114A1, FBXL7, AIFM2, TFAP2E, ZNF709, MYCT1, ROBO1, CD160, LPIN1, H4C5, PLPPR1, DACT2, TNS3, PRDM8, CACNA1B, TSPYL5, GBX2, PCDHB6, PCDHB11, FAM184B, PURA, LRRC73, OVOL1, SYT5, PIGZ, SDCBP2, HLA-DQB1, THBS2, QNG1, RAB8A, ZNF385D, MIER2, RHPN2, SUCLA2, CMC1, KIF12, POU2F2, GRB10, CLDN15, ID4, NEFH, PALS1, AMOTL2, GNG7, TRANK1, ZFP2, CA3, UGT3A1, FOXD4, ANKRD30B, PCDHB12, A4GNT, PCDHB9, RASGEF1C, AEN, RAI1, HAPLN4, OR4N5, DPM2, TUBB1, UCN, DRD1, PTCHD3, ZFP42, GUCY1B1, GGTA1, IRF6, CIART, LEP, GNB4, CTAGE1, ZNF300, PCDHB2, ARMCX1, NTMT2, CHRNB4, TDRD9, DNAH1, PCDHB14, ZFP3, DPP10, CMYA5, HPS6, TIAM2, KLHL34, GALNT8, FAM124A, PACSIN1, VSX2, RIN2, TACR3, PLCXD3, ESR1, TP73, GALR1, TMEM263, RBM46, SH2D7, MAPK4, RIMS4, ZBTB38, CABLES1, LRRC3B, ARHGAP20, TIE1, C11orf52, WFIKKN2, ZNF395, STMP1, SNED1, CDX4, SFRP2, EEF1A2, ZBTB7B, HPCA, CHST9, MYLK3, PCDHB13, MLNR, ACOX2, DEUP1, DSCAM, DNAH9, ARHGEF17, ALOX15, CPQ, MTNR1B, ARHGAP27, RBMXL2, DLEU7, ELOVL2, NGB, HTRA4, ZNF777, RIPOR2, RCSD1, NMBR, MTMR7, PPP1R2B, C20orf141, PCSK1, MGAT5B, MTNR1A, CCDC9, FIGN, FILIP1, ZCCHC14, SLC51A, CLMB, DYNC1I2, ZNF649, BIK, ERRFI1, CCDC144A, CPXM2, POU2F1, STAMBPL1, GAPDHS, CXCL5, DLK1, TSPAN5, RPA2, FOXD4L1, TF, IKZF4, NTSR2, GPR68, OTX1, NTNG2, FZD9, TDRD5, GPR101, GPR6, SRD5A2, UNC5D, ZIC3, HTR1E, MSX1, VWF, PTGER1, TBX15, ARHGEF18, PRR23C, PTGFRN, SGF29, PDZRN3, MFSD6L, EHD3, ZAP70, AKAP11, FOXB1, DPP9, PCDHB5, IRX1, DHX32, FZD1, KCNQ1, NHLRC1, AQP2, ZNF454, HOXD10, CERS3, KCNA7, TLX3, DMTN, SHD, AKNA, PCDHB10, PLCD4, PTPN21, LHCGR, KCNA6, MPL, TMEM175, TMEM72, NKAPL, SMCO2, SLC20A2

Column: 12967_2019_1851_MOESM2_ESM.xlsx-Sheet1-Unnamed_1
Caption: To identify candidate tumor suppressor genes in LSCs, the dataset GSE63**2**  Additional file 2. List of 443 down-regulated probes/genes in LSCs versus normal HSCs
Genes (413): LOX, MPPED2, SPRED1, SHISA2, CPED1, PLCB4, RGMA, PRR15, IL15, CALN1, GSTT1, PLSCR4, EMCN, ZNF835, CDC14B, SNX7, LKAAEAR1, EGLN3, NANOS3, CCNB2, RPS6KA6, FAM169A, CLGN, SERPINE2, TCEAL9, KIF15, CFH, PGAP4, DDX43, PRR16, FAM241B, RNASE4, ZNF300, AIG1, TCEAL7, TPBG, PHKA1, SPMIP6, CHRM3, CDH7, XIRP2, EPHX2, GOLT1A, RADX, UCHL1, CAND2, CMTM8, IL17D, TOM1L1, CDH1, LAYN, KIF7, HEG1, ATP9A, JAKMIP2, TRO, CACHD1, PFN2, ZNF215, PFKM, MCUB, CAVIN1, CENPM, SLC8A3, CABLES1, XKR6, PCDH17, NAP1L3, PLAAT1, MYEF2, NAP1L2, PCDHB5, FOXO1, RIPOR3, HYKK, ST6GAL2, NUDT14, NKAIN2, PRRT3, TYMS, KCNJ8, C9orf43, ABCB1, ERVW-1, ZNF404, RHCE, TCEAL2, CD59, PODXL, AMOTL2, LIMCH1, ANK3, PRDM16, PLEKHA6, IFI44L, WIF1, CLDN10, RASGRP1, CYP2J2, CBR3, DLK1, MIPOL1, PTPRD, CDH2, NMU, TMEM98, SLITRK5, ABI3BP, ZNF385D, FSTL1, TMEM200A, BEND7, PHLDB2, FAT4, RGL4, THRB, BEX5, PBK, ST7, GIPC2, EVA1C, C3orf80, BIRC5, GALNT12, NLGN1, PHGDH, DSG2, TRAM1L1, C1GALT1C1L, SPAG17, KIF20A, SLAIN1, STXBP1, FOXM1, EREG, ZC2HC1A, DYNLRB2, MAGEE1, GLB1L2, GLRB, KHDC1L, LTF, LAPTM4B, HDGFL3, MECOM, COL5A1, CEP126, FRMD6, NOG, RBFOX2, ETV5, CRYGD, SYTL4, TSPYL5, TNNC2, AVP, IL12RB2, WASF3, SH3GL3, MALRD1, GBP1, FGD5, SYCE1L, PGM5, SCML4, NPDC1, PPP1R9A, PRXL2A, ORM1, MYH10, PRTFDC1, CDCA8, ABLIM1, ENPP5, NR4A2, LOXL1, NCAPG, TRIP6, PLOD2, SELENOM, CNN3, SMARCD3, KHDC1, SH3BGRL2, LRFN3, MAP9, TUSC1, DCLK2, C1orf21, ZSWIM5, NFIA, F2R, FXYD6, HMGA2, RIBC2, JAM2, CDC45, CLIC6, CDKN3, CYYR1, MAGEL2, CTDSPL, SALL2, SMIM10, NFIB, SLC22A17, C1R, ERLN, NDN, HFM1, ZNF165, P3H4, PDZD2, KCNA3, MAGI2, EPHA1, BEX2, PLAG1, FZD3, MFAP2, GSTO2, SHE, ZC3H12C, TMEM92, ACOX2, ZNF883, RAD54L, NBEA, AASS, NAALAD2, LZTS3, GATA3, SPTLC3, TBC1D8B, TMSB15A, DLGAP5, LRRC70, DUSP16, KLF5, CYTL1, AMT, PBX1, SHTN1, SKAP1, PCDH9, NR3C2, BEND4, CHRDL1, STOX2, CKAP4, SLC60A1, RNF150, SYT1, LRIG1, TIMP3, PTPRM, ALOX12B, ADGRG6, PLS3, BMERB1, SLC16A14, SH3BP4, CEP15, TVP23A, GSTA4, STK33, CHMP4C, FIGLA, PRSS23, SAPCD2, TRAIP, CLU, BACE2, OXT, ARNT2, RTKN2, RAB38, C9orf152, TIAM2, SLC9A9, FAM133A, ORC1, FOLH1, SPOCK3, CDC42BPA, CRISP2, ALDH1A1, ARMCX1, REC8, LIG1, CGREF1, ZNF334, STAC, EPB41L3, UBE2C, GPRASP1, RASSF9, HOPX, NUP62CL, LRRC75A, WWTR1, PIMREG, HOOK1, TAFA5, SALL4, MYCT1, BEX1, TPST1, HNRNPLL, RAI14, RUNDC3B, PCSK5, ANKH, HEMGN, KLHL3, FOXA3, ABCA5, ECRG4, DRC11, MANSC1, FERMT1, RGS13, GPC5, LDOC1, ANG, GNA11, ASTN2, TOP2A, RTN1, MCOLN2, TRPC1, AKAP19, AOPEP, MLLT3, PXDC1, BMPR1B, TMEM163, TPD52, SLC16A10, CCDC42, DPEP3, SYNGR3, DNM3, ARMCX2, KL, DDAH1, KLHDC8B, FBN1, MPDZ, MND1, HBB, NUDT11, TMEM125, CASKIN2, DEPDC1, ERCC6L, VWDE, APBB1, ZNF462, ZNF287, DPPA4, GASK1B, TMEM106C, TEK, AURKB, PLEKHA1, CNMD, SLC2A10, DEFA4, LSR, ALKAL2, KIF4A, PRKG2, CRHBP, MYO1D, PKIA, JCAD, C8orf88, CLCN4, SLC16A2, PARD3, KRTCAP3, CLEC3B, ABCA13, PECR, TPD52L1, PRKD1, SLC1A6, PLEKHA4, CAVIN2, FHL2, TAFA2, CDC20, ZNF711, LRCH2, OPTN, SETBP1, P3H3, PIR, SDR42E1, ST8SIA1, LRRN1, CCDC152, ODAD2, ZNF423, TMSB15B, HLF, ANXA5, SPC25, GCNT2, RLN2, NSUN7, GGTA1
